Paper: PMC4763065
Gene lists read by software from the paper's tables and supplementary files (Rummagene). Names were converted to human gene symbols, whatever the organism studied; row order is not kept.

Column: fnmol-09-00013.nxml--Transcription_factor
Caption: of oligodendrocyte-specific genes identified a human MAG promoter region entailing the sequence from position −2**1**  Position of putative transcription factor binding sites in the recombinant human MAG promoter*MRF*RNF10*SOX10OLIG1NKX2.2SP1YY1ASCL1FOXD3ID4Zfp191
Genes (8): ASCL1, FOXD3, ID4, NKX2-2, OLIG1, SP1, YY1, ZNF24
